Source: Rummagene, which extracts columns of genes from supplementary tables. Genes are given as human symbols even where the study used another organism, and not in the table's order.

Genes (20): APOA5, ASPM, AURKA, C8A, CCNB2, CDC20, CDCA5, CYP3A4, F9, FETUB, FTCD, GPT, KIFC1, KLKB1, MBL2, NCAPG, PRC1, PTTG1, SPP2, TOP2A
Column: CMMM2021-7029130.nxml--Gene_symbol
Caption: was calculated. The corresponding node degrees of top 10 hub genes were exhibited in **Table 1**  Top 10 hub genes in PPI networksUpregulated genesASPMAURKACCNB2CDC20CDCA5NCAPGPRC1PTTG1TOP2AKIFC1Downregulated genesFTCDC8AF9CYP3A4GPTAPOA5FETUBMBL2KLKB1SPP2

Paper: PMC8563136
